Paper: PMC7390903
Source: Rummagene, which extracts columns of genes from supplementary tables. Genes are given as human symbols even where the study used another organism, and not in the table's order.

Column: fonc-10-01031.nxml--Reference_Gene
Caption: further individually investigated the prognostic value of these six DMCs in the whole cohort. **Table 1**  The detailed information of the six DMCs according to HumanMethylation450CHMP1ALBPCADSLC14A1HCFC1R1;THOC6P2RY4
Genes (5): LBP, P2RY4, SLC14A1, CHMP1A, CAD
